Paper: PMC4102024
Source: Rummagene, which extracts columns of genes from supplementary tables. Genes are given as human symbols even where the study used another organism, and not in the table's order.

Column: IJBM2014-924278.nxml--Trials
Caption: of nine batches was proposed. The formulations variables and their levels are shown in **Table 1**  32 factorial batches with their variablesCodedX1F1F2F3F4F5F6F7F8F9
Genes (7): ATP5PF, F2, F3, F5, F7, F8, F9
